Source: Rummagene, which extracts columns of genes from supplementary tables. Genes are given as human symbols even where the study used another organism, and not in the table's order.

Genes (7): TNFAIP3, SPP1, STAT4, ETS1, BLK, TNIP1, IRF5
Column: pone.0072551.s001.xls-Table_S1-Unnamed_1
Caption: distribution of SNPs in these genes confirmed that they acted as SLE susceptibility loci (**Table S1**)  Single nucleotide polymorphisms (SNPs) representing the 7 systemic lupus erythematosus (SLE) susceptibility loci genotyped in our study. (XLS)  Click here for additional data file

Paper: PMC3758304
